Paper: PMC4774172
Gene lists read by software from the paper's tables and supplementary files (Rummagene). Names were converted to human gene symbols, whatever the organism studied; row order is not kept.

Column: 12943_2016_506_MOESM1_ESM.xlsx-HighConfidence_OE33_r1_r2_ov-GeneSym
Genes (323): AASDH, ACTA2, ACTL6A, AFMID, AKIRIN2, ANLN, ANP32E, APOLD1, ARF6, ARL4A, ARL6IP1, ASPM, ASXL1, ATAD2, ATAD5, ATF7IP, AURKA, AURKB, B4GALT7, BABAM1, BIRC5, BRD8, BTBD10, BUB3, C4orf33, C5orf34, C8orf44-SGK3, CALM2, CBX3, CBX5, CCDC85C, CCNA2, CCNB1, CCNB2, CCNF, CCNG2, CDC20, CDC25B, CDCA2, CDCA3, CDCA8, CDK1, CDK19, CDK2AP2, CDKN2C, CDKN2D, CDKN3, CENPA, CENPC, CENPE, CENPF, CENPL, CENPO, CEP192, CEP55, CEP70, CEP76, CHAMP1, CHEK2, CIT, CKAP2, CKAP2L, CKAP5, CKS1B, CKS2, CLDN12, CLP1, CLTA, CNIH4, COQ5, COX8A, CSTF1, DARS2, DBF4, DCLRE1C, DEPDC1, DEPDC1B, DHX8, DKC1, DKK1, DLGAP5, DPP9, DUS3L, DYNLL1, E2F8, ECT2, EHF, ELP4, EMC9, ENC1, ESPL1, ESRP1, FAM110A, FBXO24, FBXO5, FERMT1, FKBP2, FNBP4, FOXK2, FOXQ1, FTH1, FZR1, GAS2L3, GBA1, GIN1, GINS1, GORASP2, GOT1, GPSM2, GRB7, GRK6, GSTCD, GTPBP2, GTSE1, H1-10, H2AC11, H2AC6, H2AX, H2AZ2, H2BC11, H2BC21, H3C2, H3C8, HACL2, HDGF, HJURP, HMGB2, HMGB3, HMMR, HNRNPA1, HNRNPA2B1, HNRNPL, HNRNPUL2, HOXB6, HP1BP3, HSCB, HSP90B1, HYLS1, IFT80, IGF2BP3, IKZF2, IMMP1L, INCENP, INTS12, IQGAP3, JADE2, JPT1, KBTBD2, KCTD9, KIF11, KIF14, KIF18A, KIF18B, KIF20A, KIF20B, KIF23, KIF2C, KIF4A, KIF5B, KIFC1, KLF6, KMT5A, KNSTRN, KPNB1, KRR1, LBR, LENG1, LIPG, LMNB1, LRCH4, LRR1, LSM14B, LSM5, LYSMD1, MAD2L1, MAD2L1BP, MATCAP2, MDC1, MED19, MEPCE, METTL15, MGME1, MIS18BP1, MKI67, MRPL51, MRPL57, MRPS18B, MSH5, MTMR14, MXD3, NAA38, NAV2, NCAPD2, NCAPH, NCOA5, NDE1, NEIL3, NEK2, NEURL1B, NFIA, NFYB, NLE1, NUCKS1, NUDCD2, NUF2, NUP35, NUP98, NUSAP1, OIP5, OSER1, PAK4, PARPBP, PAX6, PBK, PCBD2, PCF11, PCNA, PDCL, PDZD11, PGAP2, PHF19, PIF1, PIH1D1, PIM1, PIM3, PIMREG, PLGRKT, PLK1, POC5, POLG, PPM1B, PPP1R10, PPP6R3, PRC1, PRPF38B, PRR11, PSMG2, PTGR3, PTRHD1, PTTG1, RAB8A, RACGAP1, RAD21, RANGAP1, RBBP8NL, RBM15, RBM39, RCCD1, RDM1, REEP4, RGS3, RGS5, RHEBL1, RNF26, RNFT2, RPS8, RRM2, SACK1D, SAPCD2, SCLT1, SCNM1, SEMA4C, SFPQ, SGO1, SHC1, SKA2, SKA3, SLC25A40, SMAD3, SMC4, SNIP1, SNX5, SPAG5, SPRING1, SRRT, SS18, STIL, STK17B, STX16, SUN2, TACC3, TAF5, TAF8, TFAP2A, TGIF1, TGIF2, THAP8, TIPARP, TIPE1, TK1, TMBIM6, TMEM129, TMEM41A, TMEM71, TMX2, TNK2, TOP2A, TPX2, TRIM59, TRIP6, TROAP, TTC9C, TTF2, TUBA1C, TUBB4B, UBALD2, UBE2C, UBE2S, UBE2T, UBXN11, UCP2, UHRF1, USP5, VANGL1, VCPIP1, VKORC1, WDR62, WEE1, ZBTB5, ZCCHC8, ZCWPW1, ZNF143, ZNF785

Column: 12943_2016_506_MOESM1_ESM.xlsx-HighCoverage_OE33-GeneSym
Genes (838): AAR2, AASDH, ABCD3, ABHD11, ACACA, ACOT13, ACTA2, ACTL6A, AFG2A, AFMID, AGFG2, AGR2, AIMP2, AKIRIN2, ALKBH2, AMBRA1, ANAPC13, ANAPC5, ANLN, ANP32E, AP5S1, APOLD1, ARF6, ARHGAP19, ARHGEF39, ARID4B, ARL4A, ARL6IP1, ARL6IP6, ARPC1B, ASF1B, ASPM, ASXL1, ATAD2, ATAD5, ATF7IP, ATG101, ATG13, ATL2, ATP5MF, ATP5MF-PTCD1, ATR, ATXN2L, ATXN7L1, AURKA, AURKB, B9D2, BABAM1, BANF1, BCAP29, BCKDHA, BCL6, BCL9, BIRC2, BIRC5, BLM, BLOC1S1, BMAL1, BORA, BORCS5, BRAT1, BRD8, BRMS1, BTBD10, BTD, BUB1, BUB1B, BUB3, C11orf91, C12orf57, C21orf58, C2orf69, C4orf33, C5orf34, C7orf57, C8orf44-SGK3, CALM2, CALM3, CAND1, CARS1, CAT, CAV1, CBX3, CBX5, CCDC18, CCDC34, CCDC77, CCDC85C, CCNA2, CCNB1, CCNB2, CCNF, CCNG2, CCNT1, CD58, CDC20, CDC25A, CDC25B, CDC25C, CDCA2, CDCA3, CDCA4, CDCA5, CDCA8, CDK1, CDK19, CDK2AP2, CDKN1B, CDKN2C, CDKN2D, CDKN3, CENPA, CENPB, CENPC, CENPE, CENPF, CENPL, CENPN, CENPO, CENPU, CEP192, CEP20, CEP295, CEP55, CEP57, CEP63, CEP70, CEP76, CEP83, CFAP43, CFLAR, CHAMP1, CHEK2, CIART, CIP2A, CIT, CKAP2, CKAP2L, CKAP5, CKS1B, CKS2, CLASP1, CLCN3, CLDN12, CLINT1, CLP1, CMC2, CNIH4, CNOT1, CNOT3, COBLL1, COG4, COPS4, COPS6, COPS7A, COPS7B, COPZ1, COQ5, COQ7, COX19, COX8A, CSTF1, CSTF2T, CTNNB1, CUL3, CYB5B, CYCS, DAGLB, DARS2, DBF4, DBP, DCAF16, DCAF7, DCLRE1C, DCP1A, DCP2, DDB1, DDX39A, DDX50, DEPDC1, DEPDC1B, DEPDC5, DESI1, DHX8, DKC1, DKK1, DLGAP5, DNA2, DNAJB11, DNAJC9, DNMT3B, DPH5, DPP9, DPY19L4, DR1, DRC9, DSTN, DTL, DUS3L, DUSP14, DUSP6, DYNLL1, DYNLRB1, DYRK1A, DZIP3, E2F3, E2F7, E2F8, ECT2, EEF1AKMT2, EHD1, EHF, EIF1, EIF1AD, EIF2AK3, EIF4B, EIF5B, ELOC, ELP4, EMC9, ENC1, ENO4, EPS8, ERI2, ESPL1, ESRP1, ETV4, ETV5, EXOC6, EXOSC5, EXOSC6, EXPH5, EZH2, F11R, FADD, FAHD1, FAM110A, FAM111A, FAM133B, FAM24B, FAM53C, FAM76B, FAR1, FBXO24, FBXO5, FERMT1, FKBP2, FLOT1, FNBP4, FOS, FOXA2, FOXM1, FOXN2, FOXQ1, FPGS, FRAT1, FTH1, FZD1, FZR1, GAR1, GAS2L3, GATA2, GBA1, GDI2, GEM, GGNBP2, GGPS1, GHITM, GIN1, GINS1, GMNN, GNB2, GORASP2, GOT1, GPHN, GPSM2, GRB7, GRK6, GSK3A, GSK3B, GSS, GSTCD, GSTT1, GTF3C5, GTPBP2, GTSE1, GUCD1, GULP1, H1-10, H2AC11, H2AC21, H2AX, H2AZ2, H2BC11, H2BC21, H2BC5, H3-3A, H3C1, H3C2, H3C3, H3C8, H4C3, HACL1, HACL2, HAGH, HARBI1, HASPIN, HBP1, HDGF, HDLBP, HEXIM1, HIF1AN, HJURP, HMGA2, HMGB2, HMGB3, HMMR, HNRNPA0, HNRNPA1, HNRNPA2B1, HNRNPD, HNRNPF, HNRNPL, HNRNPUL1, HNRNPUL2, HOXA11, HOXB6, HP1BP3, HSCB, HSD17B11, HSD17B12, HSP90B1, HSPA13, HSPB6, HSPD1, HSPE1, HSPE1-MOB4, HYLS1, ICA1L, ID1, IER5, IFT140, IFT52, IFT80, IGF2BP3, IK, IKZF2, ILF2, ILF3, IMMP1L, IMMP2L, INCENP, ING3, INTS12, INTS4, INTS5, INTS7, IP6K2, IPO11, IPO4, IPO9, IQGAP3, ISOC2, IST1, JADE2, JARID2, JPT1, KATNB1, KBTBD2, KCTD9, KDM5A, KGD4, KIAA0586, KIAA1143, KIF11, KIF14, KIF15, KIF18A, KIF18B, KIF20A, KIF20B, KIF23, KIF24, KIF2C, KIF4A, KIF5B, KIFC1, KLF6, KMT5A, KNSTRN, KPNB1, KRR1, KRT19, LBR, LENG1, LIAS, LIG3, LIN9, LIPG, LIPT2, LMNA, LMNB1, LRCH4, LRR1, LRRC14, LRRC8B, LRTOMT, LSM14B, LSM3, LSM5, LSR, LYSMD1, MAD2L1, MAD2L1BP, MAEA, MAF1, MAGI1, MARCHF7, MARF1, MARK2, MATCAP2, MATR3, MCM5, MDC1, MDM2, MDM4, MED19, MED29, MEPCE, METTL15, MGAT5B, MGME1, MIDEAS, MIS18BP1, MITD1, MKI67, MKKS, MON1B, MPLKIP, MPST, MROH8, MRPL24, MRPL30, MRPL32, MRPL51, MRPL57, MRPS18B, MRPS5, MSH5, MSL2, MTF2, MTFR2, MTMR14, MTRFR, MVD, MXD3, MYH7B, MZT1, NAA20, NABP1, NABP2, NAGK, NAIF1, NAPEPLD, NAV2, NCAPD2, NCAPD3, NCAPG, NCAPH, NCOA5, NDE1, NDUFA2, NDUFS8, NEK2, NET1, NEURL1B, NF2, NFE2L2, NFIA, NFYB, NIF3L1, NIPBL, NLE1, NNT, NOC3L, NOP56, NOP58, NPM1, NR1H2, NRAS, NUCKS1, NUCLEOLIN, NUDCD2, NUDT2, NUDT6, NUF2, NUMA1, NUP153, NUP160, NUP35, NUP98, NUSAP1, NVL, NXT1, ODF2, OIP5, ORMDL2, OSBP, OSER1, OSMR, PABIR2, PABIR3, PABPC1L, PAF1, PAIP2, PAK4, PAN3, PANK1, PARN, PARPBP, PASK, PAX6, PBK, PCBP1, PCF11, PCGF2, PCIF1, PCNA, PCNT, PCYT1A, PDCL, PDK2, PDZD11, PEDS1, PEDS1-UBE2V1, PEX1, PFDN4, PGAP2, PGM2L1, PGP, PHF1, PHF19, PHTF2, PI4K2A, PIF1, PIGT, PIH1D1, PIK3R3, PIM1, PIM3, PIMREG, PIP4K2B, PIP4P1, PKM, PLEKHA1, PLGRKT, PLK1, PLK4, PLPP2, PMEPA1, PMS2, PMVK, POC5, POLD4, POLG, POLR1G, POLR3B, POLR3H, POR, PPIG, PPIL3, PPM1B, PPP1R10, PPP1R13L, PPP1R35, PPP1R37, PPP1R7, PPP2R5C, PPP6R3, PRC1, PRKCI, PROSER3, PRPF40A, PRPSAP1, PRR11, PSMA2, PSMC4, PSMD13, PSMG2, PSMG3, PSRC1, PTBP1, PTGES2, PTGES3, PTGR3, PTRHD1, PTTG1, PUM3, PXMP4, PYCR3, PYM1, QRICH1, RAB8A, RACGAP1, RAD21, RAD21L1, RANGAP1, RASSF1, RBBP5, RBBP8NL, RBM15, RBM23, RBM39, RBM48, RCCD1, RCN1, RDM1, RECQL4, REEP4, RELA, RELT, RFC3, RGS3, RGS5, RHEB, RHEBL1, RHNO1, RHOD, RND1, RNF26, RNF34, RNF38, RNF4, RNF44, RNFT2, RPL10, RPL35A, RPL9, RPN2, RPS8, RRBP1, RRM2, RTEL1, RTKN2, S100A2, SAC3D1, SACK1D, SAMD10, SAPCD2, SARNP, SCAF11, SCAMP1, SCLT1, SCNM1, SELENOH, SEMA4C, SEPHS1, SEPSECS, SEPTIN7, SERTAD1, SETD5, SETD6, SF1, SF3B3, SFPQ, SFR1, SGO1, SGO2, SH3BP5L, SHARPIN, SHC1, SIRT3, SKA2, SKA3, SLC25A25, SLC25A40, SLC25A45, SLC52A3, SLFN5, SLX4IP, SLX9, SMAD3, SMAGP, SMC3, SMC4, SMIM14, SNIP1, SNRPD3, SNX5, SOCS7, SOX12, SOX4, SPAG5, SPATA2, SPRING1, SPRY4, SRC, SRRT, SRSF3, SRSF6, SS18, STARD13, STAT1, STAT3, STIL, STK17B, STK35, STK4, STX16, SUCO, SUGCT, SUN2, SUPT3H, SUPT5H, SYVN1, TACC3, TACO1, TADA2A, TAF15, TAF4, TAF5, TAF8, TAGLN2, TBC1D22A, TBCCD1, TBL1XR1, TCERG1, TCIRG1, TDP2, TECPR1, TEFM, TESK2, TFAP2A, TGIF1, TGIF2, THAP8, THAP9, THBD, TICRR, TIGD5, TIMM9, TIPE1, TK1, TKFC, TLNRD1, TM9SF4, TMBIM6, TMED5, TMEM120A, TMEM129, TMEM167A, TMEM245, TMEM41A, TMEM60, TMEM71, TMEM91, TMPO, TMX2, TNK2, TOMM40, TOP2A, TOPBP1, TOR1AIP1, TP53I13, TPX2, TRAF7, TRIB1, TRIM59, TRIM8, TRIP6, TROAP, TSEN15, TSPAN13, TST, TTC9C, TTF2, TTK, TUBA1B, TUBA1C, TUBB4B, TULP3, TXNDC9, TXNIP, TYW2, UBALD2, UBE2C, UBE2S, UBE2T, UBXN11, UCP2, UHRF1, UQCC1, USP1, USP13, USP15, USP19, USP5, VANGL1, VCPIP1, VKORC1, VPS26B, VPS51, WARS2, WBP1, WDR11, WDR37, WDR62, WDR74, WEE1, XPC, XRCC4, XRCC6, YAP1, ZBTB45, ZBTB5, ZCCHC8, ZCWPW1, ZDHHC5, ZFAND3, ZFPL1, ZKSCAN5, ZMAT2, ZNF143, ZNF230, ZNF281, ZNF335, ZNF367, ZNF503, ZNF518A, ZNF688, ZNF689, ZNF696, ZNF764, ZNF785, ZNF789, ZNHIT3, ZNRD2, ZSCAN25

Column: 12943_2016_506_MOESM1_ESM.xlsx-HighCoverage_OE33_specific-GeneSymbol
Genes (664): AAR2, AASDH, ABCD3, ABHD11, ACACA, ACOT13, ACTA2, ACTL6A, AFG2A, AFMID, AGFG2, AGR2, AIMP2, AKIRIN2, ALKBH2, AMBRA1, ANAPC13, ANAPC5, ANLN, AP5S1, ARHGAP19, ARHGEF39, ARID4B, ARL4A, ARL6IP6, ARPC1B, ASF1B, ATAD2, ATAD5, ATG101, ATG13, ATL2, ATP5MF, ATP5MF-PTCD1, ATR, ATXN2L, ATXN7L1, B9D2, BABAM1, BANF1, BCAP29, BCKDHA, BCL6, BCL9, BIRC2, BIRC5, BLM, BLOC1S1, BMAL1, BORCS5, BRAT1, BRMS1, BTBD10, BTD, BUB1, BUB1B, BUB3, C11orf91, C12orf57, C21orf58, C2orf69, C5orf34, C7orf57, C8orf44-SGK3, CALM3, CAND1, CARS1, CAT, CAV1, CBX5, CCDC18, CCDC34, CCDC77, CCDC85C, CCNT1, CD58, CDC25A, CDC25C, CDCA3, CDCA4, CDCA5, CDK19, CDK2AP2, CDKN1B, CDKN2C, CENPB, CENPC, CENPE, CENPL, CENPO, CENPU, CEP20, CEP295, CEP57, CEP63, CEP70, CEP83, CFAP43, CFLAR, CHAMP1, CIART, CIT, CKS1B, CKS2, CLASP1, CLCN3, CLDN12, CLINT1, CLP1, CNOT1, CNOT3, COBLL1, COG4, COPS4, COPS6, COPS7A, COPS7B, COPZ1, COQ5, COQ7, COX19, CSTF2T, CTNNB1, CUL3, CYB5B, CYCS, DAGLB, DARS2, DBF4, DBP, DCAF16, DCAF7, DCP1A, DCP2, DDB1, DDX39A, DDX50, DEPDC1B, DEPDC5, DESI1, DHX8, DKC1, DKK1, DNA2, DNAJB11, DNAJC9, DNMT3B, DPH5, DPP9, DPY19L4, DR1, DRC9, DSTN, DTL, DUS3L, DUSP14, DUSP6, DYNLRB1, DYRK1A, E2F3, E2F7, E2F8, EEF1AKMT2, EHD1, EHF, EIF1, EIF1AD, EIF2AK3, EIF4B, EIF5B, ELOC, ELP4, EMC9, ENO4, EPS8, ERI2, ESRP1, ETV4, ETV5, EXOC6, EXOSC5, EXOSC6, EXPH5, EZH2, F11R, FADD, FAHD1, FAM111A, FAM133B, FAM24B, FAM53C, FAM76B, FAR1, FBXO24, FERMT1, FLOT1, FOS, FOXA2, FOXM1, FOXN2, FOXQ1, FPGS, FRAT1, FTH1, FZD1, GAR1, GATA2, GBA1, GDI2, GEM, GGNBP2, GGPS1, GHITM, GIN1, GINS1, GMNN, GNB2, GORASP2, GOT1, GPHN, GRB7, GSK3A, GSK3B, GSS, GSTCD, GSTT1, GTF3C5, GUCD1, GULP1, H2AC21, H2AZ2, H2BC21, H2BC5, H3-3A, H3C1, H3C2, H3C3, H3C8, H4C3, HACL1, HACL2, HAGH, HARBI1, HASPIN, HBP1, HDLBP, HEXIM1, HIF1AN, HMGA2, HMGB3, HNRNPA0, HNRNPA1, HNRNPD, HNRNPF, HNRNPL, HNRNPUL1, HNRNPUL2, HOXA11, HOXB6, HSD17B11, HSD17B12, HSPB6, HSPD1, HSPE1, HSPE1-MOB4, ICA1L, ID1, IER5, IFT140, IFT52, IFT80, IGF2BP3, IKZF2, ILF2, ILF3, IMMP1L, IMMP2L, ING3, INTS12, INTS4, INTS5, INTS7, IPO11, IPO4, IPO9, IQGAP3, ISOC2, IST1, JADE2, JARID2, KATNB1, KDM5A, KGD4, KIAA0586, KIAA1143, KIF15, KIF24, KIF4A, KIF5B, KLF6, KMT5A, KPNB1, KRR1, KRT19, LENG1, LIAS, LIG3, LIN9, LIPG, LIPT2, LMNA, LRCH4, LRR1, LRRC14, LRRC8B, LRTOMT, LSM14B, LSM3, LSR, LYSMD1, MAD2L1, MAEA, MAF1, MAGI1, MARCHF7, MARF1, MARK2, MATCAP2, MATR3, MDC1, MDM2, MDM4, MED19, MED29, MEPCE, MGAT5B, MGME1, MITD1, MKKS, MON1B, MPLKIP, MPST, MROH8, MRPL24, MRPL30, MRPL32, MRPL57, MRPS5, MSH5, MSL2, MTF2, MTFR2, MTRFR, MVD, MXD3, MYH7B, NAA20, NABP1, NABP2, NAGK, NAIF1, NAPEPLD, NCAPD3, NCAPG, NCOA5, NDE1, NDUFS8, NET1, NF2, NFE2L2, NFIA, NFYB, NIF3L1, NIPBL, NLE1, NNT, NOC3L, NOP56, NOP58, NPM1, NR1H2, NRAS, NUCLEOLIN, NUDT2, NUDT6, NUF2, NUMA1, NUP153, NUP160, NUP35, NVL, NXT1, ODF2, ORMDL2, OSBP, OSMR, PABIR2, PABIR3, PABPC1L, PAF1, PAIP2, PAN3, PANK1, PARN, PASK, PAX6, PBK, PCF11, PCGF2, PCIF1, PCNA, PCNT, PCYT1A, PDCL, PDK2, PDZD11, PEDS1, PEDS1-UBE2V1, PEX1, PFDN4, PGM2L1, PGP, PHF1, PHTF2, PI4K2A, PIGT, PIH1D1, PIK3R3, PIP4K2B, PIP4P1, PKM, PLEKHA1, PLGRKT, PLK4, PLPP2, PMEPA1, PMS2, PMVK, POC5, POLD4, POLR1G, POLR3B, POLR3H, POR, PPIG, PPIL3, PPP1R13L, PPP1R35, PPP1R37, PPP1R7, PPP2R5C, PPP6R3, PRKCI, PROSER3, PRPF40A, PRPSAP1, PSMA2, PSMC4, PSMD13, PSMG3, PSRC1, PTBP1, PTGES2, PTGES3, PTRHD1, PUM3, PXMP4, PYCR3, PYM1, QRICH1, RAB8A, RAD21L1, RANGAP1, RASSF1, RBBP5, RBBP8NL, RBM15, RBM23, RBM39, RBM48, RCN1, RDM1, RECQL4, RELA, RELT, RFC3, RGS3, RGS5, RHEB, RHEBL1, RHNO1, RHOD, RND1, RNF34, RNF38, RNF4, RNF44, RPL10, RPL35A, RPL9, RPN2, RRBP1, RTEL1, RTKN2, S100A2, SAC3D1, SAMD10, SAPCD2, SARNP, SCAF11, SCAMP1, SCNM1, SELENOH, SEMA4C, SEPHS1, SEPSECS, SEPTIN7, SERTAD1, SETD5, SETD6, SF1, SF3B3, SFR1, SGO2, SH3BP5L, SHARPIN, SHC1, SIRT3, SKA3, SLC25A25, SLC25A40, SLC25A45, SLC52A3, SLFN5, SLX4IP, SLX9, SMAGP, SMC3, SMC4, SMIM14, SNIP1, SNRPD3, SNX5, SOCS7, SOX12, SOX4, SPATA2, SPRY4, SRC, SRRT, SRSF3, SRSF6, STARD13, STAT1, STAT3, STIL, STK35, STK4, STX16, SUCO, SUGCT, SUPT3H, SUPT5H, SYVN1, TACC3, TADA2A, TAF15, TAF4, TAF5, TAF8, TAGLN2, TBC1D22A, TBCCD1, TBL1XR1, TCERG1, TCIRG1, TDP2, TECPR1, TEFM, TESK2, TFAP2A, TGIF2, THAP8, THAP9, THBD, TICRR, TIGD5, TIMM9, TK1, TKFC, TLNRD1, TM9SF4, TMED5, TMEM120A, TMEM129, TMEM167A, TMEM245, TMEM41A, TMEM60, TMEM91, TMPO, TMX2, TNK2, TOMM40, TOPBP1, TOR1AIP1, TP53I13, TRAF7, TRIB1, TRIM8, TRIP6, TSEN15, TSPAN13, TST, TTC9C, TTK, TUBA1B, TULP3, TXNDC9, TYW2, UCP2, UHRF1, UQCC1, USP1, USP15, USP5, VANGL1, VCPIP1, VKORC1, VPS26B, VPS51, WDR11, WDR37, WDR62, WDR74, WEE1, XPC, XRCC4, XRCC6, YAP1, ZBTB45, ZCCHC8, ZCWPW1, ZDHHC5, ZFAND3, ZFPL1, ZKSCAN5, ZMAT2, ZNF143, ZNF230, ZNF281, ZNF335, ZNF367, ZNF503, ZNF518A, ZNF688, ZNF689, ZNF696, ZNF764, ZNF785, ZNF789, ZNHIT3, ZNRD2, ZSCAN25

Column: 12943_2016_506_MOESM1_ESM.xlsx-HighCoverage_OE33_U2OS_ov-GeneSym
Genes (174): ANP32E, APOLD1, ARF6, ARL6IP1, ASPM, ASXL1, ATF7IP, AURKA, AURKB, BORA, BRD8, C4orf33, CALM2, CBX3, CCNA2, CCNB1, CCNB2, CCNF, CCNG2, CDC20, CDC25B, CDCA2, CDCA8, CDK1, CDKN2D, CDKN3, CENPA, CENPF, CENPN, CEP192, CEP55, CEP76, CHEK2, CIP2A, CKAP2, CKAP2L, CKAP5, CMC2, CNIH4, COX8A, CSTF1, DCLRE1C, DEPDC1, DLGAP5, DYNLL1, DZIP3, ECT2, ENC1, ESPL1, FAM110A, FBXO5, FKBP2, FNBP4, FZR1, GAS2L3, GPSM2, GRK6, GTPBP2, GTSE1, H1-10, H2AC11, H2AX, H2BC11, HDGF, HJURP, HMGB2, HMMR, HNRNPA2B1, HP1BP3, HSCB, HSP90B1, HSPA13, HYLS1, IK, INCENP, IP6K2, JPT1, KBTBD2, KCTD9, KIF11, KIF14, KIF18A, KIF18B, KIF20A, KIF20B, KIF23, KIF2C, KIFC1, KNSTRN, LBR, LMNB1, LSM5, MAD2L1BP, MCM5, METTL15, MIDEAS, MIS18BP1, MKI67, MRPL51, MRPS18B, MTMR14, MZT1, NAV2, NCAPD2, NCAPH, NDUFA2, NEK2, NEURL1B, NUCKS1, NUDCD2, NUP98, NUSAP1, OIP5, OSER1, PAK4, PARPBP, PCBP1, PGAP2, PHF19, PIF1, PIM1, PIM3, PIMREG, PLK1, POLG, PPM1B, PPP1R10, PRC1, PRR11, PSMG2, PTGR3, PTTG1, RACGAP1, RAD21, RCCD1, REEP4, RNF26, RNFT2, RPS8, RRM2, SACK1D, SCLT1, SFPQ, SGO1, SKA2, SMAD3, SPAG5, SPRING1, SS18, STK17B, SUN2, TACO1, TGIF1, TIPE1, TMBIM6, TMEM71, TOP2A, TPX2, TRIM59, TROAP, TTF2, TUBA1C, TUBB4B, TXNIP, UBALD2, UBE2C, UBE2S, UBE2T, UBXN11, USP13, USP19, WARS2, WBP1, ZBTB5

Column: 12943_2016_506_MOESM1_ESM.xlsx-HighCoverage_U2OS-GeneSym
Genes (183): ANKRD30BL, ANP32E, APOLD1, ARF6, ARL6IP1, ASPM, ASXL1, ATF7IP, AURKA, AURKB, BORA, BRD8, BRIP1, C4orf33, CALM2, CBX3, CCNA2, CCNB1, CCNB2, CCNF, CCNG2, CDC20, CDC25B, CDCA2, CDCA8, CDK1, CDKN2D, CDKN3, CENPA, CENPF, CENPN, CEP192, CEP55, CEP76, CHEK2, CIP2A, CKAP2, CKAP2L, CKAP5, CMC2, CNIH4, COX8A, CSTF1, DCLRE1C, DEPDC1, DLGAP5, DTYMK, DYNLL1, DYNLL2, DZIP3, ECT2, ENC1, ESPL1, FAM110A, FBXO5, FKBP2, FNBP4, FZR1, GAS2L3, GLRX5, GPSM2, GRK6, GTPBP2, GTSE1, H1-10, H2AC11, H2AX, H2BC11, HDGF, HJURP, HMGB2, HMMR, HNRNPA2B1, HP1BP3, HSCB, HSP90B1, HSPA13, HYLS1, IK, INCENP, INTS1, IP6K2, JPT1, KBTBD2, KCTD9, KIF11, KIF14, KIF18A, KIF18B, KIF20A, KIF20B, KIF23, KIF2C, KIFC1, KNSTRN, KPNA2, LBR, LGALS1, LMNB1, LSM5, MAD2L1BP, MAFB, MCM5, METTL15, MIDEAS, MIS18BP1, MKI67, MRPL51, MRPS18B, MTMR14, MZT1, NAV2, NCAPD2, NCAPH, NDUFA2, NEK2, NEURL1B, NUCKS1, NUDCD2, NUP98, NUSAP1, OIP5, OSER1, PAK4, PARPBP, PCBP1, PGAP2, PHF19, PIF1, PIM1, PIM3, PIMREG, PLK1, POLG, PPM1B, PPP1R10, PRC1, PRR11, PSMG2, PTGR3, PTTG1, RACGAP1, RAD21, RCCD1, REEP4, RNF26, RNFT2, RPS8, RRM2, SACK1D, SCLT1, SFPQ, SGO1, SKA2, SMAD3, SPAG5, SPRING1, SS18, STK17B, SUN2, TACO1, TGIF1, TIPE1, TMBIM6, TMEM71, TOP2A, TPX2, TRIM59, TROAP, TTF2, TUBA1C, TUBB4B, TXNIP, UBALD2, UBE2C, UBE2S, UBE2T, UBXN11, USP13, USP19, WARS2, WBP1, ZBTB5

Column: 12943_2016_506_MOESM1_ESM.xlsx-HighCoverage_U2OS_specific-GeneSym
Genes (9): ANKRD30BL, BRIP1, DTYMK, DYNLL2, GLRX5, INTS1, KPNA2, LGALS1, MAFB
